Source: Rummagene, which extracts columns of genes from supplementary tables. Genes are given as human symbols even where the study used another organism, and not in the table's order.

Genes (93): USF1, BRCA1, SP1, MYOD1, PPARD, GATA2, CEBPB, PBX3, REST, FOS, YY1, SMAD4, NR2C2, NANOG, MAX, NFYA, RCOR1, RELA, TP63, ERG, BCL3, FOXP2, IRF3, NELFE, MYC, NFE2L2, ETS1, ZNF384, ATF2, SIX5, ZBTB7A, BHLHE40, KAT2A, KLF4, PML, ELF1, SP2, SMC3, CHD1, SUZ12, STAT5A, NFIC, TAF1, FOXM1, ZMIZ1, TCF7L2, RUNX1, ZEB1, GABPA, AR, ZC3H11A, SALL4, E2F6, CBX3, FOSL2, SPI1, BCLAF1, POU5F1, ZKSCAN1, CEBPD, TP53, SRF, CTCF, PPARG, GATA1, TCF3, HDAC2, STAT3, EGR1, CREB1, E2F1, FOXA1, FLI1, IRF1, NRF1, NFYB, EZH2, HNF4A, SIN3A, ESR1, RAD21, UBTF, FOXA2, SOX2, USF2, TRIM28, ZBTB33, RFX5, VDR, E2F4, TAF7, IRF8, ATF3
Column: 42003_2022_3658_MOESM7_ESM.xlsx-S4-Unnamed_1
Caption: 0.05 number of target genes in the SynAG groups (Fig. 2e and Supplementary Data **4**)  Supplementary Data 4

Genes (8): CDK1, PTTG1, CCNB1, KIF20A, PLK1, BIRC5, E2F1, UBE2C
Column: 42003_2022_3658_MOESM9_ESM.xlsx-S6-Unnamed_2
Caption: 150–300 bp. Protein A-coated beads were coupled to 2 μg of each antibody: anti-FOXM1 (sc-37**6**)  Supplementary Data 6

Genes (10): CCNB1, PLK1, FOXM1, CDC20, CDK1, CCNB2, KIF20A, E2F1, BIRC5, TK1
Column: 42003_2022_3658_MOESM10_ESM.xlsx-Supple_Fig_9a-Transcriptional_levels_of_FOXM1-regulated_genes
Caption: Fig. 2a–e was deposited in the Gene Expression Omnibus (GEO) database under accession ID GSE1**7**  Supplementary Data 7

Paper: PMC9283421
